Paper: PMC11411074 (part 2 of 4)
Gene lists read by software from the paper's tables and supplementary files (Rummagene). Names were converted to human gene symbols, whatever the organism studied; row order is not kept.

Column: 41467_2024_52490_MOESM12_ESM.csv--response_id
Genes (2498): AAAS, AAMP, AARS1, AARSD1, AASDHPPT, ABCB10, ABCE1, ABHD11, ABI1, ABI2, ABRAXAS2, ABT1, ACAA2, ACADM, ACAT1, ACAT2, ACBD6, ACER3, ACIN1, ACO2, ACOT13, ACOT7, ACOT9, ACP1, ACSL1, ACTL6A, ACTN4, ACTR1A, ACTR1B, ACTR2, ACY1, ACYP1, ADAMTSL4, ADD1, ADRM1, ADSS2, ADTRP, AEBP2, AFF1, AFMID, AFTPH, AGAP3, AGO2, AGPAT1, AGPAT5, AHCY, AIFM1, AK3, AK6, AKAP9, AKR1A1, AKR1C3, AKT1, ALDH18A1, ALDH1A2, ALDH5A1, ALDH6A1, ALG1, ALG14, ALG2, ALG6, ALKBH2, ALKBH4, ALKBH6, ALYREF, AMMECR1, AMOTL1, AMPD2, AMZ2, ANAPC10, ANAPC16, ANAPC4, ANGEL2, ANKFY1, ANKRD11, ANKRD17, ANKRD18B, ANKRD26, ANKRD39, ANKRD40, ANKRD49, ANKRD50, ANKS6, ANO6, ANP32A, ANP32E, ANXA1, ANXA7, AP1B1, AP1S1, AP2A2, AP3D1, AP4S1, API5, APIP, APOC1, APOE, APOM, APRT, AQP10, ARAP1, AREG, ARF5, ARFGEF2, ARFIP1, ARFIP2, ARHGAP19, ARHGAP21, ARHGDIB, ARHGEF10, ARID1A, ARID1B, ARID3B, ARID5A, ARIH2, ARL1, ARL16, ARL17A, ARL4A, ARL6IP1, ARMC1, ARMC10, ARMC5, ARPC5, ARRB1, ARRDC4, ASAH1, ASAP1, ASB1, ASB8, ASCC2, ASH2L, ASPH, ASPNAT, ATAD3A, ATAD5, ATF1, ATF2, ATF4, ATF6B, ATF7IP, ATG13, ATL2, ATM, ATP13A1, ATP5F1E, ATP5MG, ATP5PD, ATP5PO, ATP6V1A, ATP6V1C1, ATP6V1E1, ATP7A, ATP8B2, ATR, ATXN1L, ATXN2, ATXN7L2, ATXN7L3B, AXIN1, B3GALNT2, B3GNT2, B4GALT2, B4GALT4, B4GALT7, B9D2, BABAM1, BAD, BAG2, BATF3, BBC3, BBIP1, BBOF1, BBS7, BCAP29, BCAP31, BCAS2, BCAT1, BCL2L1, BCL2L11, BCL7B, BCLAF1, BCR, BEX2, BICD2, BIVM, BKGD, BLM, BLMH, BLOC1S4, BLOC1S5, BLZF1, BMI1, BMP2K, BMPR1A, BNIP3L, BOD1, BORCS5, BPTF, BRAT1, BRCA1, BRCC3, BRF2, BRMS1, BRMS1L, BSDC1, BTBD7, BTF3, BTG1, BTG3, BTRC, BUB1B, BUD13, BUD31, BYSL, C10orf88, C11orf58, C11orf68, C11orf71, C12orf76, C14orf119, C15orf40, C15orf61, C18orf21, C19orf53, C19orf81, C1D, C1QBP, C1orf122, C1orf159, C1orf174, C1orf50, C2orf68, C2orf76, C4orf33, C5orf34, C6orf52, C6orf62, C8orf76, C8orf82, C8orf88, C9orf78, CAB39, CACTIN, CACUL1, CALCOCO1, CALR, CALU, CAMK1, CAMK2G, CAMKK2, CAMTA1, CAP1, CAPG, CAPN15, CAPN7, CAPNS1, CAPZA1, CAPZA2, CARD11, CARD8, CARHSP1, CARNMT1, CASP2, CASP8AP2, CASP9, CAVIN2, CBFA2T3, CBL, CBLB, CBR1, CBX1, CC2D1B, CCAR2, CCDC112, CCDC137, CCDC159, CCDC28B, CCDC34, CCDC47, CCDC51, CCDC69, CCDC71L, CCDC82, CCDC88A, CCDC91, CCNB1, CCNB1IP1, CCNB2, CCND3, CCNE2, CCNL2, CCNQ, CCR10, CCSER2, CCT5, CCT7, CCT8, CCZ1, CD151, CD320, CD3D, CD40, CD47, CD58, CDC123, CDC14A, CDC25B, CDC37, CDC37L1, CDC42BPA, CDC42BPB, CDC45, CDCA5, CDIN1, CDIPT, CDK12, CDK16, CDK5RAP1, CDKN3, CDS2, CEBPG, CEBPZOS, CELF1, CENPA, CENPB, CENPC, CENPE, CENPH, CENPK, CENPL, CENPV, CENPX, CEP128, CEP135, CEP162, CEP170, CEP192, CEP295, CEP350, CEP43, CEP78, CEP89, CEP95, CERS6, CFAP184, CFAP45, CFD, CFH, CFL1, CFLAR, CGGBP1, CHAF1B, CHAMP1, CHCHD6, CHD1, CHD1L, CHD2, CHD6, CHD9, CHMP1A, CHMP2B, CHMP4B, CHORDC1, CHSY1, CHURC1, CIAO3, CIBAR1, CIC, CILK1, CIRBP, CISD2, CISH, CKAP2, CKAP2L, CKLF, CLASP1, CLASP2, CLDN7, CLDND1, CLEC11A, CLEC16A, CLIP1, CLK2, CLK3, CLSPN, CLYBL, CMBL, CMC1, CMC2, CMPK1, CMSS1, CMTM3, CMTM4, CMTR1, CMTR2, CNEP1R1, CNOT10, CNOT11, CNOT2, CNOT8, CNPY2, COA3, COCH, COG1, COL18A1, COL1A2, COLGALT2, COMMD1, COMMD6, COMT, COMTD1, COPA, COPE, COPG1, COPG2, COPS2, COPS7A, COQ10B, COQ3, COQ4, COQ8A, COQ8B, COQ9, CORO1B, CORO2A, CORO7, COX10, COX6C, COX7B, COX8A, COXFA4, CPAP, CPSF1, CPSF2, CPSF3, CPSF6, CPT2, CPTP, CR1L, CRCP, CREB1, CREBBP, CRELD2, CRLF3, CRLS1, CRPPA, CSGALNACT2, CSNK1G3, CSNK2A2, CST3, CT45A10, CT55, CTBP1, CTCFL, CTNNAL1, CTNNB1, CTNNBIP1, CTNNBL1, CTPS1, CTTN, CUEDC2, CUL4A, CUL4B, CUL5, CUL7, CUTA, CWC25, CWF19L2, CXXC5, CXorf38, CYB5R4, CYB5R5, CYBC1, CYC1, CYP2R1, CYP51A1, CYRIA, CYSTM1, D2HGDH, DAP3, DARS1, DBN1, DCAF1, DCAF13, DCAF17, DCTPP1, DCUN1D4, DCUN1D5, DDB1, DDHD1, DDIT4, DDOST, DDRGK1, DDT, DDX17, DDX18, DDX21, DDX27, DDX39A, DDX3X, DDX46, DDX49, DDX5, DDX52, DDX53, DEF6, DEF8, DEGS1, DENND5B, DERL1, DERL2, DESI1, DESI2, DGKH, DGUOK, DHRS11, DHRS2, DHRS3, DHRS4, DHX15, DHX29, DHX33, DHX34, DHX36, DHX8, DHX9, DIAPH3, DICER1, DIDO1, DIMT1, DIS3L2, DLG1, DLG3, DLL3, DMAC2, DMPK, DMTF1, DMTN, DMXL1, DNAAF10, DNAJA1, DNAJB11, DNAJB12, DNAJC18, DNAJC2, DNAJC21, DNAJC3, DNAJC30, DNASE2, DNM1, DNM1L, DNTTIP2, DOCK11, DOLK, DPH2, DPH5, DPM1, DPM3, DPY19L1, DR1, DRAP1, DRC4, DRG1, DROSHA, DSCC1, DSG2, DSN1, DTD1, DTWD1, DUSP12, DUSP22, DXO, DYNC1LI1, DYNC2I1, E2F1, E2F3, EAPP, ECD, ECHDC3, ECPAS, ECSIT, EDRF1, EEF1AKMT2, EFCAB10, EFCAB11, EFCAB14, EFHB, EFTUD2, EGFL7, EGLN3, EHBP1, EHD4, EID2, EIF1, EIF2A, EIF2B5, EIF3A, EIF3H, EIF4E, EIF4EBP2, EIF4G1, EIF4G2, EIF4G3, EIF4H, EIF5, EIF5A2, EIF5AL1, EIF5B, ELAC2, ELF4, ELK1, ELOF1, ELP2, EMC1, EMC10, EMC2, EMC3, EMC6, EMD, EMG1, EML3, EMSY, ENDOG, ENGASE, ENKD1, ENO1, ENOPH1, ENOX2, ENTPD4, ENTPD5, EP300, EPAS1, EPB41L2, EPOR, EPS15, ERBB2, ERCC6L, EREG, ERG28, ERGIC1, ERO1A, ERP44, ESD, ESF1, ESPL1, ESYT1, ETF1, ETFA, ETFRF1, ETV5, EVL, EXOC3, EXOC4, EXOC5, EXOC6, EXOSC2, EXOSC5, EXOSC6, EXOSC7, EXPH5, EXT2, EYA3, F2R, FAABTP, FAAP100, FAAP20, FAAP24, FADS2, FADS3, FAHD1, FAHD2B, FAM110A, FAM111A, FAM114A2, FAM120B, FAM131A, FAM13B, FAM149B1, FAM171A2, FAM177A1, FAM217B, FAM241A, FAM3A, FAM3C, FAM50A, FAM76A, FAM76B, FAM78A, FANCC, FAR1, FARP1, FARS2, FARSB, FASTK, FAT1, FAXDC2, FBH1, FBRS, FBXL15, FBXO17, FBXO27, FBXO45, FBXO5, FBXO8, FBXW11, FBXW5, FBXW7, FCHO2, FCSK, FDFT1, FDX1, FDX2, FECH, FEM1A, FEM1B, FERMT3, FGFRL1, FIG4, FIP1L1, FIRRM, FIZ1, FKBP1A, FKBP3, FKBP8, FLCN, FLVCR1, FMC1, FOSB, FOSL1, FOXL2, FOXN2, FTO, FUBP3, FUNDC2, FUS, FXN, G6PC3, GABPA, GAK, GALNT6, GAN, GANC, GAPVD1, GARRE1, GARS1, GATA1, GATAD1, GCFC2, GDA, GDE1, GEMIN6, GEN1, GET1, GET3, GFER, GFI1B, GFM1, GFOD2, GFPT1, GGA3, GGCT, GGCX, GGPS1, GHDC, GHITM, GID8, GIN1, GINS4, GIPC3, GIT1, GLI4, GLRX2, GLUD1, GLYR1, GMFB, GMPPB, GNAI3, GNAQ, GNB4, GNG10, GNL3, GNL3L, GNPAT, GOLGA2, GOLGA8B, GOLM2, GON7, GOT1, GOT2, GPAA1, GPANK1, GPATCH11, GPATCH3, GPCPD1, GPI, GPR108, GPS2, GRAMD1A, GRB2, GRK2, GRK4, GRN, GRSF1, GSK3A, GSS, GSTZ1, GTF2F1, GTF2H1, GTF3A, GTF3C5, GTF3C6, GTSF1, GUK1, GUSB, GYG1, GYPC, H2AC20, H2AC6, H2AZ1, H2BC21, H2BC4, H2BC8, H3-3B, H4C3, HACE1, HADH, HASPIN, HAUS8, HBQ1, HBS1L, HCCS, HCFC2, HDAC1, HDGF, HDHD2, HEATR5A, HEATR5B, HEATR6, HELQ, HERC2, HERC4, HERPUD2, HES4, HES6, HEXA, HEXB, HEXD, HEY1, HINT3, HIRIP3, HJURP, HMG20A, HMGA1, HMGCR, HMGN5, HMGXB4, HMOX2, HNRNPA1, HNRNPD, HNRNPDL, HNRNPF, HNRNPH1, HNRNPH3, HNRNPL, HNRNPR, HNRNPU, HOOK2, HOXB7, HOXB9, HPCAL1, HPF1, HPRT1, HRAS, HSD11B1L, HSD17B12, HSD17B4, HSD3B7, HSF1, HSF2, HSP90AA1, HSP90AB1, HSPA14, HSPBP1, HSPD1, HSPG2, HTATSF1, HYOU1, IARS2, ICAM3, ICMT, IDE, IDH2, IDH3G, IDI1, IDS, IFI27, IFI35, IFRD1, IFT54, IFT56, IGBP1, IGF1, IGF2BP2, IGHMBP2, IGSF3, IGSF8, IL13RA1, IL18BP, IL40, ILF3, ILK, ILRUN, IMMP2L, IMPA2, INAFM1, INCENP, INF2, ING2, ING3, ING4, INO80D, INO80E, INPP5B, INTS15, INTS5, INTU, IP6K2, IPO11, IPO9, IQGAP1, IRAK4, IREB2, IRF3, IRGQ, ISCA1, ISCU, ISG15, IST1, ITCH, ITGA5, ITGB3BP, ITPA, ITPK1, ITPR1, ITPRIP, ITSN2, JADE2, JKAMP, JMJD4, JMJD8, JOSD2, JUN, JUNB, JUND, JUP, KANSL3, KAT5, KAT7, KATNA1, KATNBL1, KAZN, KCNC3, KCNK1, KCTD10, KCTD13, KDM1B, KDM3A, KDM5B, KDM6B, KDM7A, KEAP1, KHDRBS1, KHSRP, KIF18B, KIF2A, KIFBP, KIFC3, KLC1, KLF13, KLF9, KLHDC10, KLHDC2, KLHL20, KLHL22, KMT2B, KMT2D, KNOP1, KPNA4, KPNA5, KPTN, KRABD5, KRT19, KTI12, KXD1, LACTB, LACTB2, LAGE3, LAMB1, LAMP2, LAMTOR1, LAMTOR4, LAMTOR5, LANCL1, LARP4, LARS2, LAS1L, LATS1, LCORL, LCP1, LDB1, LDHB, LDLRAP1, LEPR, LEPROTL1, LETMD1, LGALS1, LIMS1, LIN54, LIN7C, LIN9, LLPH, LMAN2, LMLN, LMO2, LMO4, LONP1, LPCAT4, LRCH3, LRFN4, LRPAP1, LRPPRC, LRRC42, LRRC58, LRRFIP1, LRRFIP2, LRSAM1, LRWD1, LSG1, LSM12, LSM7, LTB4R, LTBP1, LTBR, LTV1, LUC7L, LUC7L2, LUZP1, LVRN, LY6E, LYAR, LYRM4, LYRM7, LYSMD3, LZTR1, MAD1L1, MAD2L1, MAEA, MAF1, MAGEA6, MAGEB1, MAGEC1, MAGI1, MAGI3, MAGOHB, MALSU1, MAN1B1, MAN2C1, MAP1A, MAP1B, MAP2K3, MAP3K2, MAP3K5, MAP3K8, MAP7D1, MAP7D3, MAPK1, MAPK6, MARCHF6, MARCHF8, MARK3, MAT2A, MAVS, MAX, MBD2, MBD4, MBD5, MCAT, MCL1, MCM2, MCM3, MCM3AP, MCM7, MCM9, MCPH1, MCTS1, MCU, MCUR1, MDC1, MDM2, MEAF6, MECP2, MED1, MED16, MED23, MED27, MED31, MED4, MED8, MEF2A, MEIS2, MEMO1, MEPCE, MESD, METAP2, METRNL, METTL21A, METTL23, METTL2A, METTL2B, METTL9, MEX3A, MEX3C, MEX3D, MFAP1, MFF, MFGE8, MFSD12, MFSD2B, MGA, MGAT5, MGRN1, MGST1, MGST2, MIA3, MIB1, MICOS10, MICOS13, MICU1, MIDEAS, MIER1, MIF4GD, MIMS1, MINDY2, MINPP1, MIPEP, MIS18A, MITD1, MITF, MKKS, MKRN1, MKRN2, MLEC, MLF2, MLH1, MLLT10, MLST8, MMACHC, MME, MMUT, MNS1, MOB3A, MOB4, MOCS2, MOCS3, MORC3, MOSPD1, MPC1, MPDU1, MPG, MPHOSPH8, MPHOSPH9, MPV17L2, MRFAP1, MRFAP1L2, MRM2, MROH1, MRPL1, MRPL10, MRPL12, MRPL13, MRPL16, MRPL17, MRPL2, MRPL20, MRPL21, MRPL3, MRPL30, MRPL32, MRPL39, MRPL40, MRPL43, MRPL47, MRPL48, MRPL50, MRPL57, MRPL58, MRPL9, MRPS10, MRPS14, MRPS18B, MRPS23, MRPS25, MRPS27, MRPS30, MRPS31, MRPS33, MRPS34, MRPS35, MRPS9, MRS2, MRTO4, MS4A3, MSANTD2, MSH2, MSN, MTERF2, MTERF4, MTFR1L, MTFR2, MTG1, MTG2, MTHFD1, MTHFD2, MTM1, MTMR12, MTMR2, MTMR3, MTMR9, MTOR, MTRF1L, MTRFR, MTSS2, MUS81, MVK, MXD1, MXRA7, MYADM, MYBBP1A, MYC, MYCBP2, MYD88, MYEOV, MYL12A, MYL12B, MYL4, MYO18A, MYO19, MYO6, N4BP3, NAA10, NAA15, NAA16, NAA20, NAA40, NAB1, NAB2, NACA, NAIF1, NAP1L5, NARF, NARS1, NBEAL2, NBR1, NCAPH2, NCBP2, NCDN, NCEH1, NCK2, NCKAP1, NCKAP5L, NCKIPSD, NCLN, NCOA2, NCSTN, NDC1, NDE1, NDRG2, NDRG3, NDUFA1, NDUFA10, NDUFA2, NDUFA5, NDUFA6, NDUFA9, NDUFAB1, NDUFAF1, NDUFAF3, NDUFAF7, NDUFAF8, NDUFB11, NDUFB2, NDUFB4, NDUFB6, NDUFB7, NDUFS5, NEDD4L, NEK1, NEK3, NEK6, NEK7, NELFA, NELFE, NEMP1, NFATC2IP, NFATC3, NFE2L2, NFKBIB, NFKBIL1, NFX1, NFYB, NHERF1, NHLRC2, NHLRC3, NICOL1, NIPBL, NISCH, NIT1, NKIRAS2, NKRF, NLE1, NMD3, NME4, NMT1, NNMT, NOA1, NOB1, NOL12, NOL8, NOLC1, NOM1, NONO, NOP10, NOP53, NOPCHAP1, NOSIP, NOTCH1, NPAT, NPC1, NPHP4, NPIPB4, NPLOC4, NPM1, NPM3, NPRL3, NQO2, NR1H3, NR2C2, NR2F2, NRBF2, NRIP3, NSD3, NSL1, NT5C, NT5C2, NT5DC2, NT5DC3, NTHL1, NTMT1, NUBP1, NUBP2, NUDCD1, NUDCD3, NUDT1, NUDT12, NUDT14, NUDT18, NUDT4, NUFIP2, NUMA1, NUMB, NUMBL, NUP155, NUP188, NUP205, NUP210, NUP43, NUP85, NUTF2, OBI1, OBSL1, OCRL, ODC1, ODF2L, OGA, OGFOD2, OLA1, OMA1, OPA1, OPA3, OPTN, ORC1, ORC4, ORC5, ORC6, ORMDL1, ORMDL3, OS9, OSBPL11, OSBPL8, OSER1, OTUD3, OTUD4, OTUD6B, OTULIN, OXLD1, OXNAD1, P3H1, P3H3, P4HB, PA2G4, PABIR1, PABPC1, PABPN1, PACRGL, PAFAH1B1, PAFAH1B2, PAFAH1B3, PAGE5, PAIP1, PALS2, PAN2, PANK2, PANK3, PARP1, PAXIP1, PCBP1, PCF11, PCGF1, PCGF2, PCGF5, PCGF6, PCIF1, PCLAF, PCM1, PCNT, PCNX3, PCOLCE, PCSK4, PCTP, PCYOX1L, PDAP1, PDCD11, PDCD5, PDCL3, PDE3B, PDE7A, PDE8A, PDGFA, PDLIM4, PDLIM5, PDPR, PDRG1, PDS5A, PDXDC1, PEAK1, PECR, PEDS1, PEX16, PFDN4, PFDN6, PFKL, PFN1, PGAM5, PGGT1B, PGP, PHACTR4, PHB1, PHC3, PHF13, PHF14, PHF19, PHF2, PHF23, PHF5A, PHGDH, PHKA2, PHKG1, PHKG2, PHRF1, PIGG, PIGN, PIGP, PIGT, PIK3C2A, PILRB, PIM3, PIMREG, PIN1, PIP4K2A, PITPNA, PITPNM1, PITPNM2, PITX1, PKD1, PKLR, PKM, PKN1, PLA2G12A, PLAAT1, PLAAT3, PLAGL2, PLAT, PLAUR, PLBD1, PLCXD1, PLD3, PLEKHA2, PLEKHA3, PLEKHA5, PLEKHB2, PLEKHG2, PLEKHH3, PLEKHM2, PLOD3, PLS1, PMM2, PMP22, PMPCA, PMS2, PNKD, PNMT, PNO1, PNRC2, POC1B, POC5, POGLUT2, POGZ, POLA2, POLD2, POLD4, POLE4, POLG2, POLK, POLL, POLR1F, POLR2A, POLR2B, POLR2C, POLR2D, POLR2E, POLR2H, POLR3B, POLR3K, POLRMT, POM121, POM121C, POMP, POP4, PPA1, PPAN, PPAT, PPDPF, PPFIBP1, PPIB, PPID, PPIL4, PPM1D, PPM1F, PPOX, PPP1CA, PPP1R14C, PPP1R16A, PPP1R18, PPP1R37, PPP1R3B, PPP1R7, PPP1R8, PPP2R3C, PPP2R5E, PPP3R1, PPP4R3A, PPTC7, PRCC, PRCP, PRDX6, PREP, PREPL, PRF1, PRIMPOL, PRKAB1, PRKACA, PRKAG2, PRKAR2A, PRKCA, PRKCI, PRKCSH, PRKD2, PRMT2IP, PRMT3, PRMT6, PRMT9, PRP4K, PRPF38B, PRPF40A, PRPF8, PRPS2, PRR11, PRR13, PRRC1, PRRC2C, PRSS21, PRUNE1, PSD4, PSMA3, PSMA4, PSMA5, PSMB1, PSMB3, PSMB6, PSMC1, PSMC3, PSMC4, PSMD11, PSMD4, PSMD5, PSME3, PSMG1, PSMG3, PSRC1, PTAR1, PTBP2, PTCD3, PTGES2, PTGES3, PTGR2, PTK2, PTMA, PTMS, PTOV1, PTP4A2, PTPMT1, PTPN1, PTPN12, PTPN18, PTRH2, PTRHD1, PTTG1, PUF60, PUM1, PUS3, PXK, PYCR1, PYGO2, PYROXD1, PYURF, QARS1, QPRT, QSOX2, QTRT2, R3HCC1L, RAB10, RAB18, RAB1A, RAB27A, RAB2A, RAB32, RAB3GAP2, RAB5C, RAB8B, RAB9A, RABAC1, RABEP1, RABEPK, RABGAP1L, RABGGTB, RAC2, RAC3, RAD1, RAD17, RAD21, RAD23B, RAD50, RAD54L, RAD54L2, RALGAPA1, RALGAPB, RALGDS, RALY, RAN, RANGAP1, RAP2B, RAP2C, RARS2, RASA1, RASSF1, RAVER1, RB1, RBBP5, RBBP7, RBBP8, RBL1, RBM10, RBM12B, RBM23, RBM26, RBM27, RBM41, RBM42, RBM6, RBMX2, RBSN, RC3H1, RCC1L, RCC2, RCN2, RCOR3, RDH10, RDH11, RDH13, REDIC1, REEP6, REL, REPS1, RER1, REST, REV1, REXO5, RFC1, RFC3, RFC4, RFLNB, RFNG, RFWD3, RFX5, RHBDD3, RHD, RHNO1, RHOC, RHOT1, RHOT2, RHOXF2, RIC8B, RIF1, RILP, RILPL1, RIMKLB, RIMOC1, RIOK3, RMC1, RMI2, RMND1, RMND5A, RMP64, RNASEH1, RNASEH2C, RNF14, RNF144A, RNF169, RNF181, RNF213, RNF214, RNF26, RNF38, RNF41, RNFT1, RNGTT, RNH1, RNMT, RNPC3, RNPEP, RNPEPL1, RNPS1, ROCK1, ROCK2, ROGDI, ROM1, ROMO1, RP9, RPAIN, RPL12, RPL13A, RPL23A, RPL26, RPL26L1, RPL27A, RPL29, RPL31, RPL32, RPL36AL, RPL39, RPL41, RPL6, RPL7, RPL9, RPP25, RPP25L, RPP30, RPRD1A, RPRD2, RPS13, RPS15, RPS16, RPS18, RPS19, RPS19BP1, RPS20, RPS27L, RPS29, RPS6KA4, RPS6KA5, RPS6KB1, RPUSD1, RPUSD3, RRAGC, RRBP1, RRN3, RRP1, RRP1B, RRP8, RRS1, RSAD1, RSL1D1, RSRC1, RTCB, RTF2, RTN3, RTN4IP1, RUFY1, RUNDC1, RUSC1, RUSF1, RUVBL1, RWDD1, RWDD4, S100A4, S100PBP, SACK1G, SACK1H, SAE1, SAFB, SAMD4B, SAMHD1, SAMSN1, SAP130, SAP30, SAR1B, SART3, SASS6, SAT1, SCAI, SCAMP2, SCAMP4, SCAND3, SCARB1, SCARB2, SCIN, SCLT1, SCN9A, SCO1, SCRIB, SDF2, SDF2L1, SDHA, SDHB, SDHD, SEC11A, SEC11C, SEC13, SEC14L1, SEC22C, SEC23IP, SEC61A1, SEC61G, SEC63, SECISBP2, SEH1L, SEL1L3, SELENOH, SELENOM, SELENOO, SELENOT, SELENOW, SENP1, SENP2, SEPSECS, SEPTIN7, SEPTIN8, SERINC3, SESN2, SETD5, SETDB1, SETX, SF3A3, SFMBT1, SFT2D1, SFXN1, SFXN5, SGF29, SGO2, SGPL1, SH2B3, SH2D2A, SH3GLB1, SH3GLB2, SHARPIN, SHLD1, SHPRH, SIAE, SIAH1, SIDT2, SIGMAR1, SIKE1, SIL1, SIPA1L1, SIRAL1, SIRAL2, SIRT2, SKA1, SKAP2, SKIC8, SLC10A7, SLC11A1, SLC12A2, SLC12A4, SLC12A6, SLC22A5, SLC25A12, SLC25A21, SLC25A24, SLC25A28, SLC25A3, SLC25A32, SLC25A36, SLC25A39, SLC25A40, SLC25A42, SLC25A6, SLC29A2, SLC2A1, SLC2A3, SLC30A1, SLC30A7, SLC30A9, SLC35A2, SLC35A3, SLC35B1, SLC35B2, SLC35B3, SLC35D4, SLC35E1, SLC35F2, SLC38A1, SLC38A10, SLC38A5, SLC38A7, SLC38A9, SLC39A8, SLC3A2, SLC43A3, SLC4A2, SLC4A7, SLC50A1, SLC52A2, SLC68A1, SLC6A8, SLC7A1, SLC7A11, SLIRP, SLMAP, SLU7, SLX4, SMAD4, SMAD6, SMARCAD1, SMARCAL1, SMARCC2, SMARCD2, SMC1A, SMC3, SMCO4, SMG1, SMG6, SMG9, SMIM10L1, SMIM13, SMIM15, SMIM26, SMIM30, SMPD4, SMPDL3B, SMUG1, SMURF2, SNAI1, SNAPC5, SNAPIN, SNCG, SND1, SNRNP25, SNRNP27, SNRPA, SNRPB, SNRPB2, SNRPD3, SNTA1, SNX1, SNX25, SOCS2, SOCS4, SOD1, SORT1, SOS1, SOS2, SOX6, SP100, SP4, SPACA6, SPAG5, SPAG7, SPART, SPATA1, SPATS2, SPC24, SPC25, SPCS3, SPEN, SPHK1, SPIN1, SPOPL, SPRED2, SPTLC1, SQSTM1, SRBD1, SRFBP1, SRGN, SRP14, SRP72, SRPK1, SRPRA, SRSF11, SRSF3, SRSF4, SRSF6, SRSF7, SRSF8, SS18L2, SSBP3, SSR2, ST13, STAM, STAM2, STAMBP, STAT1, STAU1, STIM1, STIP1, STK17A, STK24, STK38L, STMN1, STMP1, STON2, STRN, STT3B, STUB1, STX10, STX12, STXBP2, STXBP4, STYXL1, SUB1, SUGP1, SUMO1, SUMO2, SUN1, SURF1, SURF2, SUSD1, SUV39H2, SYNCRIP, SYNGR1, SYS1, TAB1, TAB2, TAF1, TAF13, TAF15, TAF1B, TAF1D, TAF6, TAF6L, TAF9B, TAFAZZIN, TAL1, TANGO2, TANGO6, TAOK2, TAOK3, TARS1, TASOR2, TATDN3, TBC1D10B, TBC1D20, TBC1D9B, TBCCD1, TBL1XR1, TBL2, TBPL1, TBX1, TCERG1, TCF25, TCFL5, TCIRG1, TCP1, TDG, TDP1, TDP2, TECR, TEFM, TELO2, TEN1, TENT4B, TENT5C, TES, TESC, TESMIN, TET1, TET2, TEX30, TFB2M, TGDS, THAP12, THAP2, THAP5, THEM4, THOC1, THOC7, THUMPD2, THUMPD3, TIA1, TICRR, TIMM10B, TIMM17A, TIMM8A, TIMM9, TIMMDC1, TLCD4, TLE4, TLK1, TM2D2, TM7SF2, TM7SF3, TMC6, TMED4, TMED5, TMED8, TMEM11, TMEM120B, TMEM126B, TMEM158, TMEM161B, TMEM167B, TMEM168, TMEM201, TMEM205, TMEM209, TMEM214, TMEM216, TMEM222, TMEM230, TMEM231, TMEM234, TMEM237, TMEM248, TMEM250, TMEM259, TMEM268, TMEM273, TMEM39B, TMEM41B, TMEM50A, TMEM50B, TMEM53, TMEM54, TMEM59, TMEM65, TMEM68, TMEM69, TMEM87A, TMEM87B, TMEM97, TMSB10, TMSB4X, TMTC3, TMUB2, TMX1, TNFAIP2, TNFRSF12A, TNPO1, TNPO2, TOE1, TOM1L2, TOP1MT, TOP3B, TOPORS, TOR4A, TOX4, TPD52L1, TPD52L2, TPM3, TPPP3, TPRA1, TPRN, TRABD, TRADD, TRAFD1, TRAK1, TRAM1, TRAM2, TRAP1, TRAPPC2, TRAPPC3, TRAPPC8, TRAPPC9, TRDMT1, TRIB2, TRIB3, TRIM24, TRIM39, TRIM41, TRIM5, TRIM52, TRIM68, TRIM8, TRIP10, TRIP11, TRIP12, TRIQK, TRIT1, TRMT11, TRMT1L, TRNAU1AP, TRNT1, TROAP, TRPM7, TRRAP, TSC1, TSC2, TSC22D1, TSC22D4, TSNAX, TSPAN31, TSPYL2, TSR1, TSTD2, TTC17, TTC19, TTC27, TTC28, TTC31, TTC7B, TTLL12, TUBA4A, TUBB4B, TUFM, TUT1, TWF1, TWF2, TXLNA, TXN, TXN2, TXNDC12, TXNDC16, TXNDC9, TYK2, TYMP, TYMS, UBAC2, UBE2D4, UBE2F, UBE2J2, UBE2N, UBE2Q1, UBE2T, UBE3A, UBE3B, UBE4A, UBIAD1, UBN1, UBN2, UBP1, UBR4, UBXN1, UBXN11, UBXN2B, UCHL5, UCK2, UFD1, UFL1, UFSP2, UHRF1, UIMC1, UNC119B, UNC50, UQCC1, UQCR11, UQCRC2, UQCRH, UQCRQ, URB1, URGCP, URM1, USB1, USP20, USP21, USP25, USP33, USP34, USP42, USP48, USP7, UTP11, UTP20, UTP3, UTP4, VAMP4, VAMP8, VANGL1, VAPB, VCL, VDAC2, VEZF1, VGLL4, VHL, VIM, VMA12, VMP1, VPS13C, VPS13D, VPS26A, VPS28, VPS37B, VPS39, VPS41, VPS50, VPS51, VPS53, VTA1, VTI1A, WAC, WAPL, WASF2, WASHC1, WASHC3, WASHC5, WBP11, WBP2, WDCP, WDFY1, WDPCP, WDR18, WDR19, WDR25, WDR33, WDR36, WDR37, WDR45, WDR46, WDR48, WDR54, WDR55, WDR59, WDR62, WDR73, WDR75, WIZ, WSB2, WWP2, XAB2, XBP1, XKR3, XKR8, XPO1, XPO6, XRCC1, XRCC2, XRN1, XYLB, YBEY, YBX3, YEATS4, YES1, YIF1A, YIPF2, YIPF4, YRDC, YTHDC1, YTHDF2, YWHAB, YWHAE, YWHAQ, ZBED5, ZBTB17, ZBTB24, ZBTB5, ZC3H13, ZC3H18, ZC3H7A, ZC3H7B, ZC3H8, ZCCHC10, ZCCHC3, ZDHHC18, ZDHHC7, ZDHHC8, ZFAND1, ZFAND2B, ZFAND3, ZFAND6, ZFC3H1, ZFP91, ZFPL1, ZFR, ZFTA, ZFX, ZFYVE21, ZFYVE27, ZFYVE28, ZKSCAN1, ZMAT2, ZMAT3, ZMIZ2, ZMYM3, ZMYM4, ZMYND11, ZMYND8, ZNF100, ZNF138, ZNF143, ZNF148, ZNF181, ZNF207, ZNF217, ZNF22, ZNF224, ZNF254, ZNF276, ZNF28, ZNF280A, ZNF280B, ZNF282, ZNF3, ZNF316, ZNF32, ZNF33B, ZNF358, ZNF395, ZNF414, ZNF429, ZNF43, ZNF430, ZNF431, ZNF444, ZNF451, ZNF467, ZNF48, ZNF507, ZNF511, ZNF512, ZNF518A, ZNF518B, ZNF528, ZNF529, ZNF550, ZNF567, ZNF580, ZNF585A, ZNF587, ZNF587B, ZNF600, ZNF614, ZNF653, ZNF678, ZNF697, ZNF700, ZNF76, ZNF765, ZNF770, ZNF777, ZNF778, ZNF791, ZNF83, ZNF830, ZNF844, ZNF852, ZNF92, ZNHIT2, ZNRF3, ZPR1, ZRANB2, ZRANB3, ZSCAN30, ZSCAN32, ZSWIM1, ZUP1, ZWINT, ZYG11A, ZYX
